Gene lists read by software from the paper's tables and supplementary files (Rummagene). Names were converted to human gene symbols, whatever the organism studied; row order is not kept.

Genes (9): CEACAM1, CTSL, ITGA2B, MAPK14, PLAUR, SERPINA1, STAT1, TNFAIP6, VAMP5
Column: genes-15-00434.nxml-Table_1-Genes

Paper: PMC11049626
